Source: Rummagene, which extracts columns of genes from supplementary tables. Genes are given as human symbols even where the study used another organism, and not in the table's order.

Genes (15): CD2AP CR1 IL34 ABCA7 TREML2 SORL1 INPP5D SHARPIN EPHA1 CD33 CLU APOE TREM2 SPPL2A BIN1
Column: v1.xml-Table_1-Gene

Paper: PMC7783860
